Paper: PMC8129027
Gene lists read by software from the paper's tables and supplementary files (Rummagene). Names were converted to human gene symbols, whatever the organism studied; row order is not kept.

Column: fgene-12-631187.nxml--Gene
Caption: and then incubated overnight at 4°C with the primary antibody diluted with blocking solution (**Table 1**)  Primary antibody informationGAPDHCB1PPARγ2PLIN1HSLSmad2Pi3KTAK1IGF1RFASNACSL1GLUT1Insig1
Genes (8): ACSL1 CNR1 FASN GAPDH IGF1R LIPE PLIN1 SLC2A1
